Paper: PMC6141608 (part 2 of 2)
Gene lists read by software from the paper's tables and supplementary files (Rummagene). Names were converted to human gene symbols, whatever the organism studied; row order is not kept.

Column: 41598_2018_32154_MOESM3_ESM.xlsx-LA_vs_RV-Left_Atrium_vs_Right_Ventricle
Caption: Supplementary Dataset 2
Genes (2183): SNX10, MEDAG, SLC5A1, GPATCH2L, ARHGEF26, GYS1, RASGRP1, DHODH, IRAK1BP1, LRCH2, CRIP3, TRANK1, PRKCD, BMP5, ALDOC, ANKRD1, GAREM2, C1QL1, CLDN5, IFIT1, KBTBD12, NMNAT3, MYL4, PREX2, AGT, HTR4, TNNC1, PTGIS, RNF180, PTPN5, SNCAIP, COX7A1, LIPE, SIX5, SOBP, ZNF93, RHAG, COMT, ELOVL6, HS6ST1, SLC1A4, P4HA1, LDHD, SKIL, BNC1, CALB2, TOP6BL, MYL2, SLC2A3, KLHL29, PARP1, KCNMA1, APOA1, FANCA, ANK1, PRDX1, PCDH12, ARSJ, ZDHHC11, FGF11, GUCY1B1, DIPK1C, TCF15, PRKG2, DOK6, DLK1, SCARB1, ZNF787, KCNJ8, ZBTB16, LIN9, PKD1L1, NPTXR, SLC15A2, FBXO27, ADAM19, MUC16, KCNJ2, RILP, UAP1, CSTA, ILDR2, EYA2, ULK4, TCEA3, DOHH, NHERF2, ATP6V1C2, PLA2G15, LRTM3, VASH1, FLVCR1, ALDH6A1, CIP2A, PLLP, GREB1L, ENTREP2, OSBPL3, MICAL2, PRRG4, KCNMB1, RGS4, ZNF774, BTNL9, CCL19, WIPF3, NSG1, OLR1, NFATC2, FUOM, ADAP1, KIF1A, FRMPD2, C9orf40, NRXN3, VANGL2, PCDH18, DERL1, CACNA1D, VIT, PLCL1, ANKRD37, OSR1, LRRC49, NAP1L5, FBXW7, PLCG2, ISG15, SPTBN1, EGLN3, PPL, HRH1, PFKP, LYRM1, PPM1H, PCDHGA11, PCBP3, MTCL2, BEX4, CATSPER2, ECRG4, LONP1, IL17D, F2RL1, TRAF4, PCDHGA7, COL13A1, MCRIP1, PPM1E, BASP1, SYT13, STIM1, CRHR2, ZNG1F, IP6K3, PAQR3, SOX18, PTDSS1, PLA1A, CNTNAP3B, PRR16, MYADML2, LPL, CHGB, H2BC21, IKZF3, CHST9, C5AR1, TUBB2A, SLN, DOCK5, SFRP5, SLC11A2, ETFDH, ACAA2, APOBEC2, HCN1, BID, LGR6, DACT1, SLC35D4, CD63, AIMP2, RAB37, LZTS1, NTN1, EXOSC5, COL8A2, TSPAN2, MAP3K5, PDE6B, MEIS2, CEMIP, TPRN, KY, CCDC124, ASB14, GRIN2A, HADHA, EREG, STARD3NL, GPR85, AVPI1, RASL12, SLC2A4RG, CYP4B1, PRKAB2, AQP4, INPP1, BDKRB1, SLC41A2, SCARF1, ZNHIT2, PRICKLE2, CFI, LONRF3, NINJ2, RELT, TM4SF1, GPIHBP1, ADGRD1, KCNAB2, CFAP58, MATN2, PRMT2IP, FAAH, HPCAL1, TYRO3, IL6, RGMA, BCL7C, GIMAP8, ZNF280B, GRIA3, LMOD2, SMYD2, CNTNAP3, TRO, GPR146, MPST, STEAP3, CDIN1, SSNA1, RCAN1, CEP15, IL4R, TNC, GAMT, OSGIN1, SLC25A42, MOXD1, CXCL14, AMPD3, CLDN11, CAPG, ZC4H2, TESC, TESK2, BTG1, JUN, CMTM7, ADPRHL1, TMEM116, CEP126, ADRA2A, RFX2, TMEM121B, CRISPLD1, SACK1B, XPO4, TSR3, RASGEF1B, ACTA2, MAB21L2, DLG3, ACAT1, PARM1, ECH1, PTPRF, BNIP3, AEBP1, SLC67A1, SLC18B1, KRABD1, FNDC4, KLHL34, TUFT1, ORAI1, UBXN10, BOP1, MLPH, PRDM16, SLC25A34, TDRP, SLC38A7, ENPP5, CPEB1, ENPP1, G0S2, SCAMP5, EPS8L2, NTNG2, SULT1C4, ASB2, TRIM54, ENOSF1, ADAM11, ABCC8, CXCL1, GAS2L1, TBXA2R, TRIP6, CDS1, HPCAL4, LRRC4C, ADAMTS12, ELFN1, RNPEPL1, EPHA7, PCDHGA6, SPIN4, PGAP1, NIPSNAP3B, PITPNM1, PCDH20, NLRX1, IGSF11, TCF7, PCDHGA5, KRT18, SPATA31H1, WASHC2C, NCKAP5L, EXTL1, LRRC45, COMP, P3H2, CASKIN1, ADAM22, PDE4A, SNAI3, MYL12A, PDLIM4, AOX1, EPB41L4B, TGM1, PLA2G4A, KCNJ3, GBE1, GEMIN4, CPXM1, KCNJ4, FASTKD5, SLC35G1, CDKL5, CHN2, SLC13A3, FAM114A1, CKB, TNFAIP3, PER2, RTN4, SH3GL2, SLC2A12, HACD2, SLC7A5, BCKDK, IL5RA, LMTK2, METRN, ADAMTS1, CA12, ADAMTS8, ADAMTS3, MYH11, C16orf89, LDHB, MRM1, TNNT1, CHADL, COLQ, HR, PPFIBP1, CYB5A, BEX2, TMEM223, BEX5, CLU, ESRRA, CLCF1, BCHE, IRF7, STK39, PTGFR, MMP19, SWSAP1, MZT2B, H1-10, FRMD5, TJP2, TMEM163, RASSF8, DVL1, APOD, CLN8, FGFR4, KIAA1671, UCHL1, PATL2, IRS2, SH3RF2, ATP5F1D, CCN4, NAP1L2, RPS6KA6, SERPINB2, SEMA3A, CREB3L1, B3GNT8, LRRC1, MCRIP2, SLC25A20, DHRS7C, SANBR, COL14A1, PRUNE2, HYAL1, PTPRM, COXFA4L2, TULP3, TCEAL7, PLXNB3, PHLPP2, TNFSF14, CNKSR1, ACOT11, SESN3, SERPINA5, HSD17B12, CFAP61, CLDN15, OIT3, SLPI, CA8, CCN2, FRMD4B, TNNI3, MIEF2, MYL7, FAM180A, AR, SSBP4, GRIN3A, FOXC1, TPPP3, SMAD7, KCNA6, ECI1, CISH, CRACDL, PLPPR4, TSTD1, SOWAHC, PRKACB, GSDMC, IL17RD, CHRDL2, SCAND1, GRK3, STAT4, CAPN15, HPR, OGN, PGF, NOTCH1, FAM216B, PLEKHM2, NUBP2, CCNL1, CHLSN, MYOZ1, STEAP2, ASPNAT, RRAD, HCN2, GREB1, CGN, NEK6, FAM241B, N4BP3, GPM6A, TDRD1, NCR3LG1, NDUFS1, NPPA, PLXNA1, CRTAC1, SEMA4G, SH3BP4, CLIC5, MYOM1, SNAP91, GUCA1C, DPT, EFR3B, TM6SF1, GPRASP1, SYT4, STXBP6, RGS1, SDHA, EDNRA, ALDH1A3, MAEL, PCDH7, IL18, HEPH, SLC2A5, POSTN, MYH7, CA13, CNTN3, CHRNE, BMX, APLN, ITPKB, TNK2, STARD4, FLRT2, MGP, CLINT1, ARHGEF35, COBL, CFAP69, AGAP2, P2RY2, TTLL7, NMRAL1, RADX, LUM, CPNE5, WWP1, DOK7, EFHC2, SMOC1, STX2, NIN, MTMR7, NPPB, TRAF1, TSC22D4, HPSE, NETO2, C8orf82, SOX5, PDK3, PCSK6, CDH2, PGAP2, MID1, MNMIP1, ZFP37, PACRG, NEB, VSNL1, RARRES1, FAM81B, FILIP1L, MAMDC4, ARB2A, FASTKD1, WHRN, ASB4, LIF, GAL3ST3, NANOS1, ALAD, UBALD1, IRX3, AFF3, ABHD10, SNX22, AMPH, STK32C, GABRB3, PROS1, UBN1, TEC, BRSK1, KIF21B, EXPH5, PYGL, GPRC5A, SHROOM2, EHD3, CLIC6, NSUN7, EEF1A1, H2AC6, LDLRAP1, GPR173, VSIR, ADCK5, PAQR4, NFU1, TNNT3, SLC35F2, HCN4, GPX3, PPDPF, THBS3, CPNE8, TINAGL1, SEMA3D, UNG, TBX18, NRIP3, SH2D3C, CIB2, VWA7, KCNQ3, SCARA3, MCAM, SSTR1, GATD3, PINK1, HBB, ENTPD7, ITGAX, CARMIL1, ANKEF1, POF1B, CLCNKB, NRG2, COL6A1, HAPLN1, CHST1, RGS2, SLC20A1, PCDHB15, TMEM140, CCN1, ASPSCR1, MCCC2, UBAC1, ARHGDIG, BST1, CPNE4, RND2, PARP10, ADAM23, TRAF5, CRIP1, TPBG, PTK2B, CAMK2N1, KIF17, PLAAT5, ARNT2, ADCYAP1R1, SLC2A1, NDUFS8, GABRE, ZRANB3, UPK1B, MYC, GRID1, MYH7B, RUNX1, GDF6, GIPR, AKR1A1, GRIK3, EGFLAM, ROR2, XPR1, TLE3, PLD6, TMEM74B, CFB, DENND2D, MIPOL1, PRSS23, NLGN1, ACOX3, PKP2, GPC5, GADD45A, HMGN5, MLYCD, KDSR, NME4, SLC22A17, NT5DC2, MYLK, NRK, DACT2, FBXW5, REX1BD, STEAP1, GRB14, CLTCL1, HOOK2, UBE2G1, LDLR, ASB15, PGM1, CCR5, CSRP2, GXYLT2, KLHDC8B, PCYT1B, BHLHE40, SEMA5A, RPL39L, GCA, RCAN2, FRZB, CAVIN2, ELOVL2, ERC2, RBP1, ARHGAP1, RASSF2, RPE, HSPA12B, OLFML2B, CKMT2, TBC1D8B, COMTD1, OTOGL, DPYSL3, AKAP3, CD83, ERVMER34-1, CES2, CTTN, SLC31A2, CD300E, LRRC14B, CBX2, MMP11, ECSIT, SMTN, MAN2A2, HAS1, RNF208, SLC2A10, NAP1L3, GDPD1, PCDHB10, SGCE, POLRMT, DNAI3, CLDN1, CENPN, CDHR1, LARP6, DNAJC12, FCN3, NALCN, RIPK4, SLC25A30, KLLN, VTN, PPP1R12C, ADAMTSL5, SLC28A3, ROBO2, CAAP1, MTHFD1L, ERRFI1, SYNPO2, CYP2J2, RNH1, SERPINE2, FGFBP2, SSPN, CD69, EPHA5, RBBP9, ELMOD1, PITX2, ZFYVE28, PAIP2B, NOMO1, ARMH4, ARVCF, BRICD5, USHBP1, FGR, MUC1, ACTA1, TMEM272, NPY1R, TENT5B, NOMO3, CCL13, CASP6, NOTCH4, TASP1, DES, DZANK1, NLRP3, ITGA10, TMEM176B, ARAP2, TNFRSF8, GPT, HCAR2, FOXN2, STOML1, NR2F6, CMPK2, FARP1, PCSK2, TMEM97, IKBKE, RASSF9, PDZRN3, NKX2-5, F10, SLC44A5, MYOM3, CDC34, NTHL1, STX1B, PRR5, MST1, SOCS3, FMO2, HP, B3GNT5, ABCD1, ALKBH7, GJC1, TSC22D2, DIRAS3, PGP, TCAF1, MAP1B, PLEC, RIPOR3, PAPPA, ZNF536, RELN, MACROD1, FLNC, SEMA4A, PDE1A, RAB27A, DSC1, SMIM1, IPO13, ICAM3, SLC5A12, FAM110C, TMT1B, SIGIRR, CTNNA3, DYNC2I2, GATA5, MRPL46, TMEM134, ZC3H12A, DAPK2, MCUB, CMTM5, PCYOX1L, WASF1, PLCL2, GYPC, MYH15, ZNF821, CDKN3, BZW2, ZNF414, SMCO1, EPN1, EPHA4, PCLO, KCTD1, ABHD18, CCL11, PRKCA, SORBS2, RNF138, ENO3, CAPN10, SERPINB8, TMEM150C, TMEM204, KCNA5, SCN1B, HSPA2, NMNAT2, ADAMTS5, ITLN1, LPCAT3, H2BC5, RHOU, DYRK2, BMP7, ENOX1, MYO5C, MYBPC1, INTU, MBD3, NAA40, QTMAN, UPK3B, P2RX6, REP15, PPP1R3A, CELSR2, ANKRD23, TDRD9, NABP1, MYBL1, PAQR8, CDCA2, CSRNP1, SLC30A2, AK4, DNAJC5G, GIMAP1, SPOCK1, B4GALNT1, DKK3, SLC39A8, BEAN1, NR4A2, GALNT17, USP51, CXCL16, SCRG1, IGSF5, WWC1, SLC17A5, LYL1, CADM3, CIMAP1B, KCNN2, ACTN1, KLHL36, HEG1, SPON2, TELO2, GRPEL1, MAP6, GJA3, NHLRC1, LPCAT4, CNTFR, MYH10, RBP7, MARVELD1, PCNX2, APBA3, MYRF, MAP3K8, ABCC9, ART3, PTPN3, ACADVL, CCL18, CEP83, MTTP, SLC35F1, VPS51, CFAP77, SNCA, TTC9, WDR31, SAT1, HAGHL, SCN7A, UNC13D, PITPNC1, CYS1, HMOX1, SNRPN, TWF2, NKAIN2, CHST11, SAXO6, GLRX2, FAM107B, SPX, COL4A6, NNMT, JAKMIP3, NDOR1, MAP3K7CL, LIN7B, GRIP1, KDM4B, AMOTL1, PCMT1, TNFAIP8, RNF150, GLI2, IGFBP7, POLM, ITGA8, GUCY1A2, MYO16, CRACR2A, MYLK4, DACH1, TMEFF2, FAM228B, TSPAN7, EDARADD, SLC7A11, MMRN1, SVOP, RALYL, CD36, JAK2, CAPN3, C11orf96, RAPSN, GCNA, LRRC7, ANKRD18A, B3GALT2, HIC1, ARHGAP18, CCBE1, AQP9, AZGP1, PRR32, EMILIN3, BCAT2, TMEM98, PDE8B, CLIP4, ASB16, SFRP2, PCDHGB2, FYB2, SRGAP3, LAMB3, BEND5, SEC14L5, ADRA2B, CD8A, PTK7, TUBB3, PRRT4, DNAAF3, RECQL, GALNT16, SLC16A1, GNMT, PLAT, PLEKHA1, FAM120C, TXNRD2, PEG10, CYTIP, TM4SF18, CDR2L, MAL, C1QTNF1, ADH1C, TIPARP, STING1, PDE3A, SCRN1, VIPR1, SIPA1L2, MAPK13, EXT1, IRX6, SLIT3, SPHKAP, PLEKHO1, GCAT, DIXDC1, ATP13A3, FBP1, NDRG4, PDE10A, KCTD17, SAMD1, PWWP2B, WNT11, IDH2, TRAPPC5, VPS13D, VSIG2, VIPR2, GALNT12, CCL2, BIN1, KCNK1, GLB1L2, IER3, GUCY1A1, PSME1, TRPC1, PKIA, SFRP4, SLC25A25, CCDC80, DCTN1, DLL4, RASD2, F5, SHLD2, DDIT4L, CARD10, EMP1, TUBA4A, ISOC1, ACBD5, AKR1B1, BSG, TSPAN18, TENM2, TMEM231, PGBD5, ADM, KHDRBS3, ATAD3A, STARD7, SUSD2, PRKAG2, THBS4, CPT2, FBLN1, PRODH, BCAR3, FRMPD4, EGR1, GOLGA7B, MTLN, TMEM88, TSPO, PCDHGB3, PAOX, NRXN1, VSTM2L, LRP3, LRFN4, C2, PRAG1, LRRN3, PLVAP, ECHS1, LARGE1, BNC2, XPNPEP2, FAM13C, SPACA9, ANXA1, CD109, CYC1, SBK1, NFKBIZ, WDHD1, ERBB4, KIF3C, MRPL41, CPXM2, CXCL8, LBH, TMEM65, XYLT1, ADGRG3, MBOAT2, EDA, ITGB3, TLL1, MSX2, CD200, CD44, EFCAB13, MCTP2, STAP2, ZNF385B, ALDH1A2, REV1, CTNND2, NTM, RIMS3, PAK1, OSR2, TNFSF4, TMCC3, LURAP1, PLAUR, GPNMB, SLC1A2, BHMT2, ZNF710, EYA4, JAG2, GPR183, ANKRD2, PYGM, THBD, BATF2, ANAPC11, FLRT3, SNX25, EHD1, RUNDC3B, ACAP1, PCDHGA4, MYL3, FGGY, TMEM178A, AGTR1, PTGS1, H3C6, ADRA1A, SHANK3, CNR1, RPRD1B, SYPL2, PTGS2, SIRPA, ALDH1L1, SERINC2, ZBTB20, PLN, DOK5, LDAF1, COL9A1, MNS1, TMEM143, ANGPTL5, CHST6, TEAD4, PTPMT1, GOLGA8A, FAM81A, NOL4L, ZNF608, CABLES2, SHISA4, RPL3, GEM, UQCRC1, MCF2, PPARGC1B, HUNK, PDE4B, GRM8, MAFF, PPP1R13L, MYO1D, SATB2, BACE2, RHBDL3, PLEKHJ1, CABP1, PKD1L2, EVC, ZNF154, CLEC2D, SNX18, CCNQ, IMPA2, C10orf71, TMEM229B, KIF26B, TMEM38A, GPX8, C11orf21, ITGA2B, MYBPC3, PHETA1, EOGT, RAI14, GRIK2, PKD1, MYH6, GCNT2, IL7R, LSMEM2, HADHB, MAGED1, CDON, LGALS3, DIAPH1, PNMA8B, TMEM39A, SLC6A16, CHAC1, FEM1C, TMEM132A, DNLZ, SH3BGRL, ITM2C, PTGES, MRPL38, NFASC, LGI4, MYL9, CPLX3, PACSIN3, FOSB, NTRK2, SYT7, REXO2, AKAP6, ETV5, TLCD5, MKNK2, NT5M, TFF3, BMP6, JHY, LOX, SYNDIG1, PPP1R3C, CRIP2, AKAP12, DNAH14, KCNT1, GSE1, PAFAH2, ARHGEF9, BRINP3, FAM124B, ARID5B, C17orf107, CDHR3, NMUR1, DGCR6, PAWR, PLCB4, CGREF1, FAM184A, PALLD, RNF175, ZNF521, CDC7, DNALI1, PLCB1, GSG1L, BMP2, PCDHGC4, RPL3L, ELOVL7, ST8SIA6, GALK1, NALF2, FKBP10, F8, SV2B, MASP1, ACSL6, HS6ST3, RAB17, RAG1, VXN, VGLL2, EGR3, MT1A, FMOD, MZT2A, AHDC1, ITPRIP, CBLB, BAHCC1, LINGO1, ZDHHC2, LPAR5, WSCD1, ACKR1, SLC9A7, CSDC2, ANKRD33B, SOX15, SIRT4, ACSL1, SERPINF2, C1QTNF9, NUAK2, HMOX2, STOX2, CCL21, RHOQ, ASB10, LRP8, NAPRT, EGR2, SEMA5B, RXRA, BCL2L13, NUP210, FJX1, NRAP, SLITRK6, ARHGEF10L, SLC38A4, STAMBPL1, SACK1H, AIFM2, GSTZ1, CCN5, GPR3, PRR12, TMEM252, ZNF622, APOBEC3F, COQ9, SEC14L2, TRIM55, ADD2, MN1, RHOD, ITGB8, CADPS, GRIN2C, PPP1R16A, GNAO1, SLC6A6, BTG3, CRYAB, KANK3, CACNA2D2, TLN2, COX10, KCNMB3, FEM1A, GNB5, ZFP36, TUB, DAPK1, FRK, GCNT1, DHRS9, MYH14, APBA1, ARHGAP28, PKNOX2, ATP1B3, CCSAP, ANXA4, EYA1, CXCL2, DMAC2, LPAR3, ZDHHC13, TMEM176A, ZHX2, DNAH11, SCN2B, SIX4, NEGR1, CPAMD8, ETFB, CYP7B1, MIMS2, TGIF1, CCDC88C, FGL2, PROCR, TSSC4, NCEH1, CHRDL1, SHC3, PRICKLE1, SAMSN1, LPGAT1, NDUFS3, ARL4C, RPUSD4, LRRN2, ZNF503, GMPR, FAM43B, ARHGAP15, PCDHGA3, PDE11A, PLEKHG3, TGFB1I1, MBNL3, GOLM2, LSAMP, ELF4, COX6A2, PHACTR1, MYOC, ZNF703, ST3GAL1, TRIM45, HRH2, MLLT11, GGH, MTSS2, TNIK, GRM1, PLA2G12B, NAV1, STUM, ANKRD44, ACO2, SPTLC3, P2RY1, QSOX1, PLCE1, CCDC171, TMEM132B, ICAM1, SLC30A3, PCNX4, INTS11, INPP4B, TAGLN, PLAAT1, KIF24, BCAM, DYRK1B, CD300LG, CDKN2D, CDCP1, MAFB, CEP85L, FMO5, PRIMA1, MYOF, CACNA2D1, GPAT2, THRB, PHPT1, SFRP1, SHB, PAM, GLP1R, TMEM54, SLC52A3, PARD3B, GPM6B, ADAMTS17, LRSAM1, EMILIN2, KLHL38, TCP11L2, INSIG1, RTL9, HOPX, RUBCNL, BDKRB2, LMOD3, SBK2, AMIGO2, NR2F1, TPGS2, SMTNL2, ANKRD9, ST8SIA5, C19orf25, DBF4, SBSPON, ZSWIM5, VDR, PDP1, BCL11A, GDAP1, ETFA, EEF1A2, PPP1R1C, KHDC1, COQ8B, PIM1, CCDC93, MPPED2, CLSTN2, RGS16, SACK1G, SNAI1, FGF13, LGI3, PDK4, TTLL12, CHD3, TMEM218, RHNO1, HCFC1R1, ST6GALNAC1, TSPAN11, TNS1, KCNA4, APOB, PTPRG, AGBL4, PIGQ, MID1IP1, SPN, EFEMP1, ABLIM1, CH25H, CD1D, ACSS1, SLC6A4, MFSD2A, COL4A5, FOSL1, DBNDD2, ACTRT3, HFM1, POLQ, HAND1, ZNF205, TMCC2, BDNF, HIGD1B, H1-2, GRAMD1B, PROB1, ACSF2, FLII, EDN1, P2RX3, GCK, THBS1, CDR2, TRABD2B, PLCXD3, PHLDA1, SIMC1, TP53I11, VWF, FHL2, SSR3, PDGFC, GPT2, GPC4, TCF7L1, PRKAR2B, USP13, LMOD1, PKHD1L1, PLEKHH3, KALRN, PTH1R, FAM151A, EPGN, HECTD2, KBTBD8, ADCY9, RIC3, ZNF524, PNPLA2, PYROXD2, TENT5C, CYP46A1, TBX5, RAMP1, CLIC4, CYB561, ASPG, BEX1, PRDM8, PHYHIP, NPTX2, MYORG, WASHC2A, ABCA9, SBK3, STC2, SYTL2, FGFR2, BGN, ANGPTL7, EHF, NDUFV1, CACNA1G, SLC41A1, RABGAP1L, PDLIM3, TMEM268, BCKDHB, PAAF1, MB, RNF144A, KRT19, CBFA2T3, ANKRD28, RAB11FIP1, HSF1, PSRC1, MEX3B, PTGDR, DGKI, MT1M, CHL1, KRT7, AQP7, MCAT, LYNX1, EFNB3, CTTNBP2, PERM1, NUDT4, SPSB3, PNMA8A, SIVA1, GRIK5, MT3, TUBA3D, ALOX15, GADD45B, CCDC34, NAA38, LRP2, GFPT2, FRAS1, PROM1, MSLN, SOSTDC1, SLC12A7, CCDC13, SLC9B2, NDUFB7, HS3ST1, PGM5, SMPD3, PNMA1, RTN2, KCNK3, EEFSEC, MPZ, HDX, TLDC2, ANKRD39, GJA5, MT1F, UPB1, RUNX3, KIFC3, CCDC163, IRX4, KLF4, FEZ1, PTPRQ, SV2A, FHOD3, ACTG2, AMMECR1, GTPBP8, PTP4A3, CPE, ADGRL3, VWDE, SAMD12, SSTR5, TIMM8B, RASSF5, C3, PITPNM3, RPP25, SERPIND1, SHTN1, ACHE, KLHL4, HOMER2, CHSY1, PTGDR2, RARRES2, RORC, IRX5, PHYH, PLEKHG4, DDR1, CES1, COL23A1, DNER, FBXO17, PLOD2, BTG2, B3GLCT, TMC6, DUSP26, CFD, TMEM139, EVA1C, PTPRZ1, NDUFS7, DDO, SLC17A9, ASIC3, SHLD1, FNDC1, SLC47A1, TST, ASIC1, KLHL32, XIRP2, SERPINB9, DNAJB11, KCNN3, RASL11B, FAM234B, SEMA6B, NUDT16, ABCC3, CTSC, RALGPS2, ID2, SLC1A3, C19orf47, LGALSL, DEPP1, DBNDD1, RASL10B, GPR176, PRCP, TIMP1, BAIAP3, RDH10, DGKG, PARVB, GPC1, IFT20, HLF, COQ8A, HIP1R, ABCB4, CITED4, AUTS2, ITGA9, SOX9, ALS2CL, DSG1, RNF216, STK38L, REEP2, IVNS1ABP, SCNN1D, SLC37A1, TMEM108, CHN1, AFAP1, CD58, FER1L6, RAB33A, ZNF711, ZFP57, MLLT3, ZNF366, E2F8, PFKM, VEGFD, BAIAP2, MGARP, DAP, ELN, SLC9A5, HJV, OGDH, DLD, SLC30A5, MPG, ECE2, CCDC152, CLUH, SOAT1, OSBPL6, SLC1A5, KCNIP3, GGTA1, SLAIN1, PATJ, TNIP1, MAGEH1, LXN, SHD, TK1, SLC35E4, BSPRY, MCOLN3, L3MBTL4, SPIRE2, DBT, LRMDA, RAP1GAP, NR1H2, FEZ2, CLDN18, UGDH, FAM78A, SULT1C2, GCSH, KIF1C, PTGFRN, CD38, SAMHD1, KCNK5, GJD2, GASK1A, SAMD5, C1QTNF3, CTNNBIP1, CYSLTR2, PLAU, GLDN, CDK14, PNMA3, RAPGEF4, LUC7L2, MFHAS1, SELP, DOP1B, FGF18, SSX2IP, CPTP, TRNP1, BAMBI, TPM3, ATP5F1B, GPR65, QRFPR, PLA2G4F, LAMA2, OR51E1, TSLP, SMYD1, SLC25A35, MAPKAPK3, CA11, UBTD1, CFH, CHPF, CEACAM19, TENM3, DUSP1, DMGDH, ROGDI, PCDHGC5, SCUBE3, MAL2, ALDH18A1, SRRM3, TCEAL2, CPVL, TLCD3A, AAK1, TRMT9B, CIMAP3, TPM4, PCYT2, PLA2G5, ANKDD1A, YIF1B, NDNF, GATM, CDH13, SULF1, SLC45A3, GLB1L, BCAR1, PARD6G, PCDH15, TMEM164, ZNF331, TMC7, CADM2, KCNMB2, ZBTB7C, CD82, ERBB3, IL15, FAM110B, HTR2B, MAGIX, SLC14A1, MYO5A, COL7A1, UBE2QL1, MYOT, MGAT5, ULK1, PLEKHH2, LRRC3, SYNGR2, KCNA7, EEPD1, ACE2, CCDC181, JAK3, DNAJC6, GRHL1, NUDT6, SLC25A46, SLX9, SCRIB, VPS8, TMEM40, ENO2, PRG4, ASNS, CYB5R1, ANGEL1, SSC5D, CHSY3, MRPS18B, SYNPR, IRAG1, WWC3, CA4, SLC22A5, OXCT2, RET, FSD1L, CALD1, KAZN, BCKDHA, PDE1C, DUSP15, DESI1, GMDS, MAPK4, GPSM2, LRP1, C2CD4C, HENMT1, NEMP2, EPDR1, F2RL3, D2HGDH, SKAP2, DPYSL4, GADD45G, BMP8A, GPRIN3, CEL, HMGCS2, MYOM2, CTSF, ADAMTS4, SLC25A21, MAFK, GSTM5, WDR62, FBXO41, SPMIP4, P3H4, TMEM8B, ATOH8, HADH, TMEM37, DUOX1, KLHL42, ADAMTSL4, BICDL1, CCDC71L, GPCPD1, SDR42E1, OGDHL, WNT2B, FAM78B, SPRY4, NECAB3, DECR1, ATP6V1G2, CAMK1D, ROM1, ANTKMT, RBM47, NR4A3, SLC36A4, TCAP, MYO5B, DERL3, NR2F2, NES, GABRA4, TRIB1, SOD3, PNP, PCDH9, ADRM1, MYBPHL, SHISA6, CCDC85C, CTSD, TNNI1, MR1, KCNK6, HOOK1, ARHGAP24, TMEM120A, HSDL2, SLCO2A1, SH3YL1, DSP, TOR4A, MXD4, PLP1, PLA2G2A, ACADS, MRPS34, HSD17B14, CCDC3, GIPC3, SGSM1, CTSK, SINHCAF, HSPB7, INTS6L, LTBP2, IL1R1, MIB2, PXMP2, C3orf52, ARHGEF5, RAB34, AVEN, MTHFR, AMN1, ASTN2, STAC2, LBP, PCDHB9, LMAN1L, BMP2K, FBN2, KRT8, HEY2, ID4, STUB1, ACTN2, LRRC2, PCDHGA1, LTBP4, MYRIP, KCNT2, MZF1, ACTR3B, NOVA2, CDK2AP2, LPIN3, POLR2L, HEXIM2, IFRD2, KIDINS220, PLEKHG5, SGK1, NOTCH3, EGFL7, ZNF365, LCLAT1, CREB3L2, STK26, TUBA3E, PANX1, JOSD2, IFNLR1, DCUN1D2, NECTIN1, C6, APBB2, MRPS23, WT1, THY1, SORL1, FOS, TMEM119, PNCK, IL1RN, CFAP263, PLEKHB1, DSC3, FKBP11, CDC42EP4, PHLDB2, ACTC1, IL1B, PTPN14, HSF2, HSPB6, HDC, PCP4, UGT2B4, GPR157

Column: 41598_2018_32154_MOESM3_ESM.xlsx-LA_vs_RA-Right_Atrium_vs_Left_Atrium
Caption: Supplementary Dataset 2
Genes (814): ID2, BMP10, ZBTB7C, GPC4, EFNB3, CD9, N4BP3, PNPLA2, FYB2, NPM3, IL33R, FADS3, AKR1C1, NBEAL1, TRPM2, CYP4B1, ABCG1, HS3ST1, LYZ, CHMP4C, IGSF10, FASN, SERPINB2, PLIN5, PRSS35, CYGB, FCGR3A, FZD2, PKD1L1, RASD2, KCNK17, RAB36, IGFN1, EPGN, PTPN22, IRF6, ACTA2, OR51E1, EYA4, RND1, CLDN1, TMEM38A, PLPPR4, ACOT11, MLXIPL, STX11, AGAP2, CCDC68, HK2, MASP1, GPM6B, KCNK13, TPPP3, PTGS2, SHMT1, INSC, ACER2, PDGFD, GNA14, GHRH, TMEM139, CAPS, MYRIP, FGFR3, PLCL1, SUSD4, PITPNM3, P2RY2, KCNQ4, P2RY14, GPIHBP1, SLC6A13, DNASE1L3, ABRA, SHC4, BMX, AACS, FGFR2, RNASE2, UNC5C, SCN4A, CD300A, FHL5, IGFBP7, CLEC3B, LST1, BMP6, FAM81B, NETO1, ABAT, MYO5B, HPN, FMO2, PTPRD, MYH15, CA4, KRABD1, EFCC1, PDK4, ADAMTS19, PRR16, LTF, HERC5, DSC3, FITM1, RHAG, SEMA7A, SMOC1, SERTAD4, COL9A3, GPAM, PITX2, EDNRB, TNNT1, PLXDC1, MCTP1, THRSP, AVPR1A, SIRT2, SPSB4, MECOM, RELT, SPINT2, C14orf132, AK5, ETV4, STAT4, TMEM132C, LMO3, MFGE8, TMC6, LGALS12, FMOD, LGR6, AQP1, ADAMTS14, BMF, MME, LSAMP, PLAAT5, GFRA3, HCN4, PDE8B, SNED1, COXFA4L2, SNAP25, BRINP3, NAP1L3, PERM1, LEP, IL33, WNK3, MYL2, KCNA4, TF, BICDL1, IGLL5, PLPP1, IGFBP3, C1orf115, NOTCH3, PPARG, AFF2, GCAT, FAM216B, NLGN3, PDPN, HAMP, TGM2, EFHD1, GYG2, CPEB1, PPFIA3, KCNN2, SCD, PRRT1, CRHBP, QPCT, CNTFR, PLIN1, P3H2, JCHAIN, LMX1B, CEBPA, GPT2, PABPC5, LIF, AZGP1, CABLES2, RNF128, DEPP1, MTTP, CHODL, SAMD11, ITGA2B, POSTN, KLK11, SLC22A3, MCOLN2, SCN4B, PCK1, KLHL6, PLCH1, CFH, ISOC1, TLL2, TMEM45A, XPNPEP2, MYOT, ITIH5, ADIPOQ, GSTM5, ADRA2B, RANBP3L, CARMIL1, ELAPOR2, HPCAL4, PLCB1, SLC27A6, CXCL14, GPT, VANGL2, STK17A, CD79B, MID1, DHX35, SCD5, MTMR11, ADM, CNR1, CSRP2, NGFR, BMP5, MFAP5, THSD7A, PRELP, FRMPD2, LGI3, IDH2, CENPN, CPA3, TRPC4, TUBB4B, KCNMB2, FRZB, PRSS23, SCN3A, KY, FCGR1A, LY86, SPINK2, KCNMB1, FRMPD1, SLC5A12, RORB, ARSJ, IGF1, ISLR2, CP, HAAO, GJA5, MLLT11, INHA, LSP1, PPM1L, ACKR1, RADIL, PCDH7, PHLDB2, NLGN4X, LPL, SLC9A1, MEGF10, SALL1, ROR1, CACNA1D, SSTR2, COL16A1, KRT19, KRT18, NES, AVPR2, MYO1F, MOXD1, CIDEC, GLDN, NRK, ZNF850, RBP7, ALDH1A1, TRHDE, ANGPT1, CLDN5, PTHLH, ADAMTSL3, MEDAG, EMILIN3, ARMH4, MRO, SYNM, F2RL3, ABLIM2, VIPR1, SLC35F2, FLVCR2, MSX1, FAIM2, PLIN4, AIF1L, DDN, APOD, SRRM4, GRAMD1C, TUBA4A, SERPINE2, SLC12A2, SERPIND1, RIPOR3, WDR49, DOC2B, GPD1, HSD17B14, BEX1, ELOVL7, UPK3B, ITGA2, PTGS1, NDRG4, NSG1, PTGER4, SNTB1, RGS5, FABP4, DGKI, SYN2, LDB2, MAP1B, PRDM8, CDCA2, NPY1R, LXN, CD209, ADGRG6, ENG, TGM1, CNRIP1, LCN10, COLQ, PTX3, MCF2, PLCB4, KRT7, KCNQ3, NFAM1, OMD, MTFP1, LRRC20, LY75, SDK2, EXOC3L2, LRRN2, GPSM2, MYH7, P2RX1, HAS1, CCDC85A, PDE1B, HAND1, OSR1, LINGO1, RELN, FBLN2, CYP2J2, CCL21, BDKRB1, SMAD6, SLCO2A1, NGF, DAB2, UPK1B, COL9A1, TLE1, SHCBP1, ITGA9, TMEM252, COL8A1, ASTN2, SSTR5, DACT3, COL12A1, LAMA4, SMAD9, PTGIR, LAYN, EPHA7, HCAR2, TENM1, GUCY1A2, ADAMTS2, ENPP1, GJA1, TYRO3, SELP, MT3, LIPE, BDH1, ZNF469, JAML, MYRF, UNC13D, ST8SIA5, TNFSF14, PLVAP, FAM20A, C1QTNF6, C1QTNF9, TCF24, MFAP4, CCN5, RGS16, SPTBN2, HIGD1B, FLT4, CLEC12A, PLCB2, MEOX2, PLA2G12B, IGFBP5, ANXA3, SLC28A3, CCL13, ENAM, MYL7, STEAP4, GPAT2, SLC16A9, NPR3, PHACTR3, ORC6, INMT, NRXN3, SAA1, SFRP1, RETSAT, CLDN11, PDLIM4, KIAA1755, HYDIN, MAPK4, TRARG1, C6orf132, ZBED6, CFP, PLP1, CRYM, FOXL1, NMUR1, GNB5, COLEC11, PTPN5, HK3, GNAL, WNT5A, ART4, PLA2G4A, CALCRL, ISM1, CPNE4, AMIGO2, MARCO, DNM1, GRK5, SHROOM2, APOA1, SIGLEC7, CALB2, WDR62, SLC38A1, NT5M, OBSCN, TNFRSF21, REC114, PRG4, LRATD2, CHI3L1, ENTREP2, ABCG2, USP6, PC, SYT4, FHL2, GAN, FAM181B, SLC38A4, DDIT4L, RASGRF2, MPZ, EREG, LRRN4, MS4A7, THY1, CEP126, GRIP2, PPM1E, WFIKKN2, TMEM40, GDA, ACSL1, ITLN1, PRAG1, SGK2, TMEM132B, CEMIP2, SLCO4A1, PRRG4, CLEC7A, COMTD1, TCF21, NME5, NCS1, DKK2, SPON1, LILRB1, GTF2IRD1, DOCK11, EPB41L3, TIPE3, LRRC17, SLC17A7, CHRDL2, FAH, ADAMTS5, AQP9, CILP, PRICKLE1, CPT1C, GATA5, CAMK2A, WWC1, RGS6, PLA1A, KLB, LIMD2, HOPX, TMEM163, BCHE, MAP1A, KAZALD1, CCN4, RAD54B, PHLDA1, LIN9, CACNA2D2, PTPRS, ID4, TSPAN8, GCNA, BMPER, ANKRD23, RPL3L, PRIMA1, RORC, TUBB6, CGN, TECTA, DIO2, INPP4B, ITGA6, LRRN4CL, RASGEF1B, BASP1, ART3, THRB, SMAD7, ANGPT2, PRMT1, GFPT2, RASL11A, CDKN2B, ETNPPL, PRKD1, SRPX2, PROM1, RUNDC3B, KCNA7, FBN2, LRP2, ADORA3, ARK2C, SCN3B, NDNF, BAALC, MYOZ1, CCDC163, ZNF385B, COLEC12, HTR2B, CDKN1C, TFRC, NTNG2, PDZD4, GRIA3, DIRAS3, CPAMD8, FAM133A, ECE2, KCNJ5, HSPA2, TUBB, DUOX1, FOXC1, MYO1B, CREB3L1, BDKRB2, GCNT2, NTRK2, C1QL3, TRABD2B, COL24A1, RIPK4, HCN2, PDGFRL, NCKIPSD, MUC16, ALDH1A2, ZNF385A, CD1D, PGPEP1L, COL27A1, TIAM1, KCNJ4, KRT5, NEGR1, IL5RA, SLC15A2, SMYD2, COL19A1, RNF125, GGTA1, PCSK2, SH3KBP1, IRX3, C6, TMEM108, MYO5C, FAM78B, KIF5C, ATOH8, TCEAL2, ALDH1L1, PTGFR, ADAMTS8, ADAMTS10, CDHR1, UCHL1, LRP8, GNAI1, COL13A1, EYA2, PROS1, CLDN18, NR5A2, FAM131C, IL20RA, C7, ACTC1, LEPR, PPP2R2B, PCYT1B, WFDC1, BOK, IGSF1, TREM2, FAM89A, HSPA12B, DPP4, PNCK, IL2RA, C1orf162, TPD52L1, SOBP, GPR176, GALNT16, GPC3, TFPI2, FAM162B, CCL18, TPSB2, IGFBP2, F5, GALNT17, RND2, ELFN1, PRCD, HP, SOX9, CYP27C1, CCDC34, TCF15, CRACDL, ZNF385D, RASSF5, BCL2L11, TMEM100, VTN, SCGN, ITGA10, BGN, TUB, MAPT, SUSD5, CD8A, ACTG2, SDK1, UPB1, PDCD1, CDC50B, C11orf21, ERBB3, PAK1, PPA1, TENM2, PABPC4L, CD82, ADAMTS9, MSLN, FAM167B, SLC19A3, PLA2G4F, GPC6, RBP4, NEURL2, MATN2, PI16, EPHA5, ADAMTSL1, IL17RD, PLK2, ALOX15, LOX, ATP6V0E2, FCGBP, PRKCB, CES4A, TUBB2A, SIGLEC10, SARDH, NTM, CTNND2, DIPK2B, P2RY1, WNT2, SLC29A4, SCN9A, GABRA4, CUBN, AMPH, PCBP3, DDAH1, ZFHX4, PWWP3B, LZTS1, FBXO41, ABCB1, HS6ST3, GRIN3A, GPBAR1, TPO, LRRC4, ASB10, LRRC10, KBTBD11, SFRP2, LHX6, FHL1, GLP1R, CD248, SYPL2, KLHL32, SLN, PLAU, ADAMTSL2, RAMP1, SLC11A1, LUM, CYSLTR2, BNC1, SLC2A12, LCN6, FAM180A, NMB, THBS4, EGFLAM, PTPRN2, APOLD1, TFF3, TAFA5, LRATD1, FHDC1, DNAJC5G, ARHGAP18, ELOVL6, SORL1, RAB39B, ALCAM, AKR1B1, ST8SIA6, FLRT3, FCGR2B, RASL11B, MELTF, CPXM1, CGNL1, SLPI

Column: 41598_2018_32154_MOESM3_ESM.xlsx-RV_vs_LV-Right_Ventricle_vs_Left_Ventricle
Caption: Supplementary Dataset 2
Genes (203): CRYM, ABCB1, GSTM5, ANKRD33B, CPVL, LGALS12, C1QC, HPN, IGF2, ESRRB, PFKFB2, KIAA1755, MYRIP, SLC29A4, EDNRA, DNAAF3, ISLR, ADGRG2, PDE11A, CP, DCLK1, KCNK1, LRP1, DPP4, MRC2, KBTBD8, GGTA1, CLEC2D, DGAT2, SYBU, TMEM132C, ADH1C, BMX, CHI3L2, BMPER, CEBPA, C1orf105, KIF11, FGFR4, CDCA2, TMEM255B, FAIM2, FBLN2, PLAC9, GEM, PAQR5, APBB1IP, RRM2, IGSF10, C1QTNF9, SCUBE3, LRRN3, PLTP, TIAM1, TRPV3, ADH1B, EDIL3, ALDH1A1, PTPN3, CPA3, HAS2, GUCA1C, ZDHHC12, SLC47A1, VIT, OSR2, CCBE1, SH3GL2, LGR6, IGF1, AKR1C1, GLIS3, FASN, APCDD1, CLIC6, SSTR5, PLIN1, CD209, THRSP, CFD, GNAO1, SFRP1, CD248, ST8SIA5, CTNND2, C1QB, KCNK3, IGLL5, FNDC4, VCAN, ANKRD2, SNX10, NFXL1, ADAMTSL2, PCDH7, SMOC1, ST8SIA2, CHL1, CYP1B1, GPR63, ITGB6, CHN2, CRIP3, FBLN1, AOC3, ABI3BP, KCNJ4, VEGFD, RABGAP1L, ST14, NPR3, BOK, AKR1C3, COLEC11, GPD1, MARCO, INHBA, COL28A1, TPSB2, GPAM, PLA2G2A, ANGPTL4, SCARA5, TNNT3, SACK1B, GDPD5, GPC3, SLC2A5, JAK2, HCN2, HSPA4L, SERPINA5, CDO1, PLVAP, ABCC8, FCGBP, ANKRD35, SCD, GYG2, LOX, OGDHL, DIO2, ANGPT1, SCN4A, NOVA1, INPP4B, ADGRL3, RAPGEF4, ELOVL6, TF, GLYCTK, ARHGEF4, MAPK10, SCD5, JCHAIN, SERPINA3, P2RX3, FGFBP2, TOP2A, PLCH1, BDNF, CYP2J2, MGST1, MARCKSL1, KLHL34, SLC19A3, CACNA1E, PCK2, IGSF11, PRELID2, ECT2L, BMP7, OTOGL, RARRES2, HMGCS2, FAM184A, CHRDL2, NALF2, RARRES1, HTRA3, RUNX2, HK3, SNAP91, ERICH5, CNTFR, TMEM45A, FAM180A, G6PD, PTPRS, FABP4, NINJ2, AKR1C2, SLC30A2, E2F8, EFEMP1, KIF26B, IRF6, SUSD4, GNB3, PTPRF, SLC9A9, PROS1, ZNF703
